Gene lists read by software from the paper's tables and supplementary files (Rummagene). Names were converted to human gene symbols, whatever the organism studied; row order is not kept.

Genes (32): B2M, BTLA, CD274, CD28, CD40, CD74, CD80, CTLA4, HAVCR2, HLA-A, HLA-B, HLA-C, HLA-DMA, HLA-DMB, HLA-DOA, HLA-DOB, HLA-DPA1, HLA-DPB1, HLA-DQA1, HLA-DQB1, HLA-DRA, HLA-DRB1, HLA-E, HLA-F, ICOS, IRF2, LAG3, PDCD1, PDCD1LG2, TAP1, TAP2, TAPBP
Column: po-8-e2300595.nxml-TABLE_2-Gene

Paper: PMC11161235
